Paper: PMC5589800 (part 1 of 2)
Source: Rummagene, which extracts columns of genes from supplementary tables. Genes are given as human symbols even where the study used another organism, and not in the table's order.

Column: 41598_2017_11040_MOESM1_ESM.xlsx-BirA_SAINTq_Data-Prey
Caption: Supplementary Dataset
Genes (1945): AAAS, AAR2, AASDHPPT, AASS, AATF, ABCB10, ABCD3, ABCE1, ABCF1, ABCF2, ABI1, ABLIM1, ABR, ABRAXAS2, ACACA, ACACB, ACAT1, ACBD3, ACIN1, ACLY, ACOT7, ACOT8, ACOT9, ACP1, ACSL3, ACTBL2, ACTN1, ACTN4, ACTR1A, ACTR1B, ACTR2, ACTR3, ADAR, ADD1, ADD3, ADNP, ADRM1, AFDN, AFF4, AFG2A, AFG2B, AFG3L2, AGFG1, AGO2, AGPAT1, AHNAK, AHSA1, AIF1L, AIFM1, AIMP1, AIMP2, AK2, AKAP1, AKAP11, AKAP12, AKAP17A, AKAP8L, AKT2, ALB, ALDH18A1, ALDH1A2, ALDH1B1, ALDH3A2, ALDH7A1, ALDOA, ALYREF, AMBRA1, ANAPC1, ANAPC16, ANAPC4, ANAPC5, ANAPC7, ANK3, ANKHD1, ANKLE2, ANKRD11, ANKRD17, ANKS1A, ANLN, ANXA2, AP1G1, AP2A1, AP2A2, AP2B1, AP2M1, AP2S1, AP3B1, AP3D1, AP3M1, AP3S1, APC, API5, APOBEC3C, AQR, ARCN1, ARF4, ARF6, ARFGAP1, ARHGAP21, ARHGAP35, ARHGEF2, ARHGEF7, ARID1A, ARID3A, ARID3B, ARL1, ARL6IP5, ARPC1A, ARPC1B, ARPC2, ARPC3, ARPC4, ARPC5, ARPC5L, ASB6, ASCC3, ASNS, ASPH, ATAD2, ATAD3A, ATAD3B, ATF3, ATG2B, ATL1, ATP1A1, ATP1B3, ATP2A2, ATP2B1, ATP5F1A, ATP5F1B, ATP5F1C, ATP5MF, ATP5MG, ATP5PB, ATP5PD, ATP5PO, ATP6V1A, ATP6V1H, ATXN10, ATXN2L, AUP1, AURKB, BABAM2, BACH1, BAG2, BAG3, BAG5, BANF1, BAP1, BASP1, BAZ1A, BAZ1B, BAZ2A, BCAS2, BCAS3, BCCIP, BCLAF1, BCOR, BEND3, BLVRA, BMS1, BOD1L1, BOLA2B, BOP1, BRD2, BRD4, BRIP1, BRIX1, BSG, BTAF1, BTF3, BUB1B, BUB3, BUD31, BYSL, C11orf58, C17orf75, C1QBP, C1orf35, C9orf72, CACTIN, CACUL1, CACYBP, CAD, CALD1, CALM3, CAMLG, CAMSAP1, CAND1, CANX, CAP1, CAPZA1, CAPZA2, CAPZB, CARMIL1, CARS2, CBR1, CBX3, CBX5, CC2D1A, CCAR1, CCAR2, CCDC43, CCDC47, CCDC77, CCNK, CCNL2, CCNT1, CCT2, CCT3, CCT4, CCT5, CCT6A, CCT7, CCT8, CD2AP, CD2BP2, CDC16, CDC23, CDC27, CDC37, CDC42, CDC42BPA, CDC42BPB, CDC45, CDC5L, CDC73, CDCA2, CDCA3, CDCA8, CDIPT, CDK1, CDK12, CDK2, CDK2AP1, CDK5, CDK9, CDKAL1, CDKN1A, CDKN2A, CDKN2AIP, CDV3, CEBPZ, CENPV, CEP170, CEP55, CEPT1, CETN2, CFAP20, CFL1, CFL2, CHAF1B, CHAMP1, CHCHD2, CHCHD3, CHD1, CHD4, CHD7, CHD8, CHERP, CHMP2B, CHMP5, CHORDC1, CHTOP, CIAPIN1, CIC, CIP2A, CIZ1, CKAP2, CKAP4, CKAP5, CKB, CLCC1, CLIC1, CLINT1, CLK3, CLMN, CLNS1A, CLPTM1L, CLPX, CLSPN, CLTC, CNIH4, CNN2, CNN3, CNOT1, CNOT10, CNOT2, CNP, COASY, COIL, COMTD1, COPA, COPB1, COPB2, COPE, COPG1, COPG2, COPS2, COPS3, COPS4, COPS5, COPS6, COPS7A, COPS7B, COPS8, CORO1A, CORO1B, CORO1C, CORO2A, CORO2B, COX15, COX17, COX7A2, COXFA4, CPEB4, CPNE8, CPSF1, CPSF2, CPSF3, CPSF4, CPSF6, CPSF7, CPVL, CRK, CRKL, CRNKL1, CSDE1, CSE1L, CSNK1A1, CSNK1D, CSNK1E, CSNK2A2, CSNK2B, CSRP2, CSTB, CSTF2T, CSTF3, CSTPP1, CTBP2, CTNNB1, CTNNBL1, CTNND1, CTPS1, CTSB, CTTN, CTTNBP2NL, CUL1, CUL2, CUL4A, CUL4B, CUL5, CUX1, CWC15, CYFIP1, CYLD, DARS1, DARS2, DBN1, DBNL, DBT, DCAF13, DCAF7, DCD, DCLK1, DCP1A, DCP1B, DCTN1, DCTN2, DCTN3, DCTN4, DCUN1D5, DDB1, DDOST, DDX1, DDX10, DDX17, DDX18, DDX20, DDX21, DDX23, DDX24, DDX27, DDX31, DDX39A, DDX3X, DDX42, DDX46, DDX47, DDX5, DDX50, DDX52, DDX54, DDX55, DDX56, DDX6, DEK, DENND4C, DEPDC1B, DERL1, DHCR7, DHPS, DHRS7B, DHX15, DHX16, DHX29, DHX30, DHX37, DHX38, DHX40, DHX8, DHX9, DIAPH1, DIAPH3, DIDO1, DIMT1, DIP2A, DIS3, DKC1, DLAT, DLD, DLG1, DLG5, DLGAP5, DMAP1, DNAAF10, DNAAF5, DNAJA1, DNAJA2, DNAJA3, DNAJB1, DNAJC10, DNAJC11, DNAJC17, DNAJC8, DNM1L, DNM2, DNMBP, DNMT3A, DNTTIP2, DOCK7, DOLK, DOLPP1, DPCD, DPM1, DPY30, DPYSL2, DPYSL3, DPYSL4, DPYSL5, DRG1, DSG1, DSG2, DSP, DST, DSTN, DUT, DVL2, DVL3, DYNC1H1, DYNC1LI1, DYNC1LI2, E2F3, E2F6, E2F7, EBNA1BP2, EBP, ECD, ECH1, ECI2, ECPAS, EDC3, EDC4, EDF1, EED, EEF1A1, EEF1A2, EEF1B2, EEF1D, EEF1E1, EEF1G, EEF2, EFHD1, EFHD2, EFTUD2, EHD4, EIF2A, EIF2AK2, EIF2B1, EIF2B3, EIF2B4, EIF2S1, EIF2S3, EIF3A, EIF3B, EIF3D, EIF3E, EIF3F, EIF3G, EIF3I, EIF3L, EIF3M, EIF4A1, EIF4A3, EIF4B, EIF4E, EIF4E2, EIF4EBP2, EIF4ENIF1, EIF4G1, EIF4G2, EIF4H, EIF5, EIF5A, EIF5B, EIF6, ELAC2, ELAVL1, ELF2, ELOB, ELOC, ELOVL2, ELP4, ELP5, ELP6, EMC1, EMD, EMG1, EMSY, ENAH, ENO1, ENTR1, ENY2, EP400, EPB41, EPB41L2, EPB41L3, EPHA2, EPN1, EPRS1, EPS15L1, ERBIN, ERC1, ERH, ERLIN2, ESYT1, ESYT2, ETF1, EWSR1, EXD2, EXOC4, EXOSC10, EXOSC2, EXOSC3, EXOSC4, EXOSC6, EXOSC9, EYA3, EZR, FAF2, FAM111B, FAM114A2, FAM120A, FAM193A, FAM91A1, FANCI, FARSA, FARSB, FASN, FASTKD5, FBL, FBXO38, FDXR, FEN1, FERMT2, FHL1, FIP1L1, FKBP4, FLG2, FLII, FLNA, FLNB, FLOT1, FLOT2, FNIP1, FOXK1, FRG1, FTO, FTSJ3, FUBP1, FUBP3, FUS, FXR1, FXR2, FYTTD1, G3BP1, G3BP2, GAB1, GAK, GAPDH, GAPVD1, GAR1, GART, GAS2L3, GATAD2A, GATAD2B, GBF1, GCFC2, GCLM, GCN1, GEMIN5, GGCT, GGCX, GIGYF2, GIT2, GJA1, GJC1, GLMN, GLUD1, GLYR1, GMDS, GMPS, GNAI2, GNAI3, GNAS, GNG12, GNL2, GNL3, GOLGA5, GOLPH3, GORASP2, GOT1, GPALPP1, GPATCH1, GPATCH8, GPD2, GPHN, GPI, GPRIN1, GPS1, GRB2, GRWD1, GSN, GTF2A1, GTF2E2, GTF2F1, GTF2I, GTF3C1, GTF3C4, GTF3C5, GTPBP1, GTPBP4, GTSE1, H1-0, H1-10, H1-2, H1-3, H1-4, H2AC21, H4C14, HACD3, HACL2, HADHA, HASPIN, HAT1, HAUS1, HAUS2, HAUS3, HAUS5, HAUS6, HAX1, HBS1L, HCFC1, HDAC1, HDAC2, HDAC6, HDDC2, HDHD5, HDLBP, HEATR1, HEATR3, HECTD1, HELLS, HIGD1A, HIVEP1, HK1, HLCS, HLTF, HMGN2, HMGN4, HNRNPA0, HNRNPA1, HNRNPA2B1, HNRNPA3, HNRNPAB, HNRNPC, HNRNPD, HNRNPDL, HNRNPF, HNRNPH1, HNRNPH2, HNRNPH3, HNRNPK, HNRNPL, HNRNPM, HNRNPR, HNRNPU, HNRNPUL1, HNRNPUL2, HP1BP3, HPRT1, HPS6, HRNR, HSD17B10, HSD17B12, HSD17B4, HSP90AA1, HSP90AB1, HSP90B1, HSPA1B, HSPA4, HSPA4L, HSPA5, HSPA6, HSPA8, HSPA9, HSPD1, HSPH1, HUWE1, HYOU1, IARS1, IARS2, ICE2, IDH3B, IDI1, IFIT5, IGF2BP1, IGF2BP2, IGF2BP3, IK, ILF2, ILF3, IMMT, IMP3, IMP4, INA, INCENP, INF2, ING4, INTS1, INTS12, INTS2, INTS3, INTS4, INTS7, IPO11, IPO4, IPO5, IPO7, IPO8, IQGAP1, IQGAP2, IRAK1, IRF3, IRS4, ISG20L2, ITPA, ITPRID2, ITSN1, JCAD, JMJD1C, JUN, JUP, KANK2, KANSL3, KARS1, KAT7, KCMF1, KCTD3, KDM1A, KDM3A, KDM3B, KHDRBS1, KHSRP, KIDINS220, KIF11, KIF14, KIF18B, KIF20B, KIF22, KIF23, KIF2A, KIF2C, KIF4A, KIF5B, KIFBP, KIFC1, KLC1, KLHL15, KLHL8, KMT2A, KNL1, KNOP1, KPNA1, KPNA2, KPNA3, KPNA4, KPNB1, KRI1, KRR1, KRT1, KRT10, KRT14, KRT16, KRT17, KRT18, KRT19, KRT2, KRT5, KRT6B, KRT78, KRT79, KRT8, KRT9, KTI12, KTN1, L2HGDH, L3MBTL3, LAGE3, LANCL2, LARP1, LARP4, LARP4B, LARP6, LARP7, LARS1, LAS1L, LBR, LCP1, LDHA, LEMD3, LENG8, LIG3, LIMA1, LIMCH1, LIN9, LLPH, LMF2, LMNA, LMNB1, LMNB2, LMO7, LMTK2, LONP1, LPGAT1, LRPPRC, LRRC40, LRRC41, LRRC47, LRRC49, LRRC58, LRRC59, LRRFIP2, LRWD1, LSM12, LSM14A, LSM6, LSM8, LTN1, LUC7L, LUC7L2, LUC7L3, LUZP1, LYN, LYPLA2, MACROH2A1, MACROH2A2, MAFF, MAK16, MAP1B, MAP1S, MAP2K3, MAP4, MAP4K4, MAP7D3, MAPK8, MAPRE1, MAPRE2, MARCKSL1, MASTL, MAT2A, MATR3, MBD3, MBOAT7, MCCC1, MCCC2, MCM10, MCM2, MCM3, MCM4, MCM5, MCM6, MCM7, MCMBP, MCRIP1, MDC1, MDN1, MED1, MED14, MED24, MED8, MELK, MEPCE, METAP1, METTL3, MFAP1, MFN2, MGA, MICOS13, MIF, MKI67, MLF2, MLH1, MLLT11, MMS19, MNAT1, MORC2, MORC3, MOV10, MOXD1, MPC1, MPHOSPH10, MPRIP, MPV17, MRE11, MRFAP1, MRPL16, MRPL47, MRPS17, MRPS18B, MRPS27, MRPS31, MRPS35, MRPS7, MRPS9, MRTFB, MRTO4, MSH2, MSH3, MSH6, MT-ATP6, MT-CO2, MTA1, MTA2, MTA3, MTCH2, MTDH, MTFR2, MTG1, MTHFD1, MTHFD1L, MTMR6, MTMR9, MTOR, MTPN, MTREX, MTX1, MTX2, MYBBP1A, MYBL2, MYEF2, MYH10, MYH14, MYH9, MYL12A, MYL6, MYO18A, MYO1B, MYO1C, MYO1D, MYO5A, MYO5B, MYO5C, MYO6, NAA15, NACA, NAF1, NAMPT, NAP1L1, NAP1L4, NASP, NAT10, NBN, NCAPG, NCAPG2, NCAPH, NCBP1, NCK1, NCKAP1, NCLN, NCOA7, NDRG1, NDUFA10, NDUFA13, NDUFA5, NDUFA9, NDUFS1, NDUFS3, NDUFS8, NEFL, NEK9, NELFB, NELFCD, NELFE, NEXN, NFRKB, NGDN, NHLRC2, NHP2, NIFK, NIP7, NIPSNAP2, NISCH, NKRF, NLE1, NMD3, NME1, NME1-NME2, NMNAT1, NMT1, NOC2L, NOC3L, NOC4L, NOL10, NOL11, NOL6, NOL7, NOL9, NOLC1, NONO, NOP14, NOP16, NOP2, NOP56, NOP58, NOPCHAP1, NOSIP, NOTCH2, NPAT, NPEPPS, NPM1, NPM3, NR2C1, NRBF2, NSA2, NSD1, NSD2, NSF, NSMCE3, NSRP1, NSUN2, NT5DC2, NTPCR, NUBP2, NUCLEOLIN, NUDC, NUDT21, NUDT5, NUFIP2, NUMA1, NUMB, NUP107, NUP133, NUP153, NUP155, NUP160, NUP188, NUP205, NUP214, NUP50, NUP54, NUP58, NUP62, NUP85, NUP88, NUP93, NUP98, NUSAP1, NVL, NXF1, OGA, OGT, OIP5, OPA1, ORC2, ORC3, ORC4, ORC5, OSBPL8, OTUD4, OXSR1, P4HA2, PA2G4, PABPC1, PABPC4, PABPN1, PAF1, PAICS, PAIP2, PAK1IP1, PAK4, PALD1, PAPOLA, PARD3, PARK7, PARP1, PARVA, PASK, PATL1, PAXBP1, PAXIP1, PC, PCBP1, PCBP2, PCCA, PCCB, PCID2, PCM1, PCMT1, PCNA, PCNP, PDAP1, PDCD11, PDCD2L, PDCD5, PDCD6, PDCD6IP, PDCL, PDCL3, PDHB, PDIA6, PDLIM1, PDLIM5, PDRG1, PDS5B, PDXDC1, PDZD11, PDZD8, PEA15, PEF1, PELO, PES1, PEX14, PEX3, PEX5, PFDN2, PFDN5, PFDN6, PFN1, PFN2, PGAM1, PGAM5, PGD, PGLS, PGM3, PGRMC2, PHAF1, PHAX, PHB1, PHB2, PHGDH, PHIP, PI4KA, PIAS1, PICALM, PIGK, PIGU, PIH1D1, PIK3C3, PIK3R1, PIK3R2, PIP4K2A, PIP4K2C, PIP5K1A, PKM, PKN2, PKP2, PLD3, PLEKHA1, PLEKHA5, PLIN3, PLK1, PLPBP, PLRG1, PLS1, PLS3, PM20D2, PMS1, PNN, PNO1, POGZ, POLD1, POLDIP3, POLH, POLR1A, POLR1C, POLR2A, POLR2B, POLR2C, POLR2E, POLR2H, POLR2L, POLR3A, POLR3C, POP1, PPA1, PPAN-P2RY11, PPHLN1, PPIA, PPIB, PPIH, PPIL1, PPIL4, PPM1F, PPM1G, PPP1CA, PPP1CB, PPP1CC, PPP1R10, PPP1R12A, PPP1R2, PPP1R7, PPP1R9A, PPP1R9B, PPP2R1A, PPP2R2A, PPP2R5C, PPP2R5D, PPP4R3A, PPP6C, PPP6R3, PQBP1, PRC1, PRDX1, PRDX2, PRDX3, PRDX6, PRIM2, PRKACA, PRKAG1, PRKAR2A, PRKAR2B, PRKCI, PRKDC, PRMT1, PRMT5, PRORP, PRP4K, PRPF19, PRPF3, PRPF31, PRPF38A, PRPF38B, PRPF4, PRPF40A, PRPF6, PRPF8, PRRC2A, PRRC2B, PRRC2C, PSIP1, PSMA2, PSMA5, PSMB2, PSMB3, PSMC1, PSMC2, PSMC3, PSMC4, PSMC5, PSMC6, PSMD1, PSMD11, PSMD12, PSMD13, PSMD14, PSMD2, PSMD3, PSMD4, PSMD6, PSMD7, PSMD8, PSME3, PSPC1, PTBP1, PTCD3, PTDSS1, PTGES3, PTMA, PTPN1, PTPN11, PTPN13, PUF60, PUM1, PUS1, PWP1, PWP2, PXN, PYM1, QSER1, RAB10, RAB11FIP1, RAB18, RAB1B, RAB21, RAB29, RAB3GAP2, RAB5C, RABL3, RABL6, RACGAP1, RACK1, RAD21, RAD50, RAE1, RAI1, RAI14, RALY, RAN, RANBP1, RANBP2, RANBP3, RANGAP1, RAP2C, RAPGEF6, RAPH1, RARS1, RARS2, RASSF8, RB1, RBBP4, RBBP6, RBBP7, RBM10, RBM14, RBM15, RBM17, RBM19, RBM25, RBM26, RBM27, RBM28, RBM34, RBM39, RBM7, RBMX, RBX1, RCC1, RCC2, RCL1, RCOR1, RELCH, RFC1, RFC2, RFC4, RFC5, RHOT1, RHOT2, RIF1, RING1, RIPK2, RNF2, RNMT, RNPS1, RO60, RPA1, RPA3, RPAP3, RPF1, RPF2, RPL10, RPL10A, RPL11, RPL12, RPL13, RPL13A, RPL14, RPL15, RPL17, RPL18, RPL18A, RPL19, RPL21, RPL22, RPL23, RPL23A, RPL24, RPL26, RPL27, RPL27A, RPL28, RPL29, RPL3, RPL30, RPL31, RPL32, RPL34, RPL35, RPL35A, RPL36, RPL37A, RPL4, RPL5, RPL6, RPL7, RPL7A, RPL7L1, RPL8, RPL9, RPLP0, RPLP1, RPLP2, RPN1, RPN2, RPP25L, RPP30, RPRD1B, RPRD2, RPS10, RPS11, RPS12, RPS13, RPS14, RPS15, RPS15A, RPS16, RPS17, RPS18, RPS19, RPS2, RPS20, RPS23, RPS24, RPS25, RPS26, RPS29, RPS3, RPS3A, RPS4X, RPS5, RPS6, RPS6KA3, RPS7, RPS8, RPS9, RPSA, RRM1, RRM2, RRP1, RRP12, RRP15, RRP1B, RRP8, RRP9, RRS1, RSL1D1, RSL24D1, RSU1, RTCB, RTN3, RTN4, RTRAF, RUVBL1, RUVBL2, S100A11, SAE1, SAMHD1, SAMM50, SAP18, SAP30BP, SART1, SART3, SASS6, SCAF4, SCAMP3, SCFD1, SCIN, SCML2, SCRIB, SDCBP, SEC13, SEC16A, SEC22B, SEC23A, SEC23IP, SEC24A, SEC24B, SEC24C, SEC61A1, SEC61B, SEC63, SENP3, SERBP1, SERPINH1, SET, SF1, SF3A1, SF3A2, SF3A3, SF3B1, SF3B2, SF3B3, SF3B4, SF3B5, SF3B6, SFN, SFPQ, SFXN1, SFXN2, SGF29, SH3BGRL2, SH3BGRL3, SH3GL1, SHCBP1, SHKBP1, SHMT2, SHTN1, SIN3A, SIN3B, SINHCAF, SKA3, SKIC8, SKP1, SKP2, SLC16A1, SLC1A5, SLC25A1, SLC25A10, SLC25A11, SLC25A12, SLC25A13, SLC25A24, SLC25A3, SLC25A4, SLC25A5, SLC25A6, SLC2A1, SLC39A7, SLC3A2, SLC4A1AP, SLC4A7, SLC75A1, SLK, SLU7, SMAP1, SMARCA1, SMARCA4, SMARCA5, SMARCAD1, SMARCC1, SMARCE1, SMC1A, SMC2, SMC3, SMC4, SMCHD1, SMG8, SMG9, SMN2, SMPD4, SNAP23, SNAP29, SND1, SNRNP200, SNRNP40, SNRNP70, SNRPA, SNRPA1, SNRPB2, SNRPC, SNRPD1, SNRPD2, SNRPD3, SNRPE, SNRPF, SNTB1, SNTB2, SNU13, SNW1, SNX1, SNX2, SNX24, SNX4, SNX9, SOCS2, SON, SPAG5, SPAG7, SPAG9, SPART, SPATS2L, SPCS3, SPDL1, SPEN, SPIN1, SPNS1, SPTAN1, SPTBN1, SQSTM1, SRBD1, SREK1, SREK1IP1, SRM, SRP14, SRP19, SRP68, SRP72, SRP9, SRPK1, SRPK2, SRPRA, SRPRB, SRRM1, SRRM2, SRSF1, SRSF10, SRSF11, SRSF2, SRSF3, SRSF6, SRSF7, SRSF9, SSB, SSR1, SSR3, SSR4, SSRP1, ST13, STAG2, STAT1, STAT3, STAT5B, STAU1, STEEP1, STIM1, STIP1, STK24, STK38, STMN1, STMN2, STOML2, STRAP, STRBP, STT3A, STT3B, STXBP4, SUB1, SUGP1, SUGP2, SUGT1, SUPT16H, SUPT3H, SUPT5H, SUPT6H, SUPT7L, SURF4, SURF6, SUV39H1, SVIL, SYNCRIP, SYNE2, SYNJ1, SYPL1, TAB2, TACC1, TACC3, TADA2B, TAF15, TAF4, TAF5, TAF6, TAF7, TAF8, TAGLN2, TAGLN3, TANC2, TARDBP, TARS1, TASOR, TASOR2, TBC1D15, TBC1D4, TBC1D5, TBCB, TBL3, TBPL1, TCAF1, TCERG1, TCF20, TCOF1, TCP1, TDRD6, TECR, TELO2, TEX10, TEX101, TFAP4, TFCP2, TFDP2, TFIP11, TFRC, THOC2, THOC5, THRAP3, TIMM50, TIPRL, TJP1, TJP2, TLE3, TLN1, TM9SF3, TMA16, TMCO1, TMED10, TMEM109, TMEM209, TMEM33, TMOD1, TMOD2, TMOD3, TMPO, TNPO1, TNPO3, TNRC6A, TNRC6B, TOE1, TOMM22, TOMM40, TOP1, TOP2A, TOP2B, TOR1AIP1, TOX4, TP53, TP53BP2, TPD52, TPD52L2, TPGS1, TPM2, TPM3, TPM4, TPR, TPX2, TRA2A, TRA2B, TRAP1, TRAPPC3, TRAPPC6B, TRIM23, TRIM25, TRIM28, TRIM33, TRIM9, TRIP12, TRIP13, TRIP6, TRIR, TRMT10C, TRMT1L, TRMT2A, TRMT5, TRNT1, TSLIG3A, TSLIG3B, TSPYL1, TTC28, TTF1, TTF2, TTI1, TTK, TUBB, TUBB2A, TUBB2B, TUBB3, TUBB4B, TUBB6, TUBG1, TUBGCP2, TUFM, TWF1, TWF2, TXN, TXNL1, TYW3, U2AF1, U2AF2, U2SURP, UBA1, UBA2, UBAC2, UBAP2, UBAP2L, UBE2I, UBE2L3, UBE2M, UBE2N, UBE2O, UBR4, UBTF, UBXN1, UFD1, UFL1, UGDH, UHRF1, UIMC1, UNC45A, UNK, UQCR10, UQCRC2, UQCRFS1, USO1, USP10, USP14, USP15, USP36, USP39, USP48, USP5, USP7, USP9X, UTP11, UTP14A, UTP15, UTP18, UTP20, UTP23, UTP3, UTP4, UTP6, UTRN, VANGL1, VANGL2, VAPA, VAPB, VARS1, VCL, VCP, VCPIP1, VDAC1, VDAC2, VDAC3, VIM, VIRMA, VMP1, VPS13B, VPS25, VPS52, VRK1, VWA8, WAPL, WARS1, WASF2, WASHC4, WASHC5, WBP11, WDCP, WDR1, WDR11, WDR12, WDR3, WDR33, WDR36, WDR43, WDR46, WDR6, WDR62, WDR70, WDR74, WDR75, WDR77, WDR82, WDR83, WEE1, WIPI2, WRN, WRNIP1, WTAP, WWOX, XAB2, XIRP2, XPO1, XPO5, XPO7, XPOT, XRCC5, XRCC6, XRN1, XRN2, YAP1, YARS1, YARS2, YBX1, YEATS2, YES1, YIF1B, YIPF5, YKT6, YLPM1, YME1L1, YTHDC2, YTHDF2, YTHDF3, YWHAB, YWHAE, YWHAQ, YWHAZ, ZBTB33, ZBTB35, ZBTB9, ZC3H11A, ZC3H14, ZC3H15, ZC3H18, ZC3H4, ZC3HAV1, ZCCHC10, ZCCHC8, ZDBF2, ZFR, ZFYVE16, ZMYM4, ZMYND8, ZNF217, ZNF280C, ZNF281, ZNF318, ZNF326, ZNF622, ZNF638, ZNF687, ZNF770, ZNF800, ZSCAN18, ZW10, ZYX

Column: 41598_2017_11040_MOESM1_ESM.xlsx-BirA_SAINTq_Data-Prey_1
Caption: Supplementary Dataset
Genes (1885): AAAS, AASDHPPT, AASS, AATF, ABCB10, ABCB7, ABCD3, ABCF1, ABCF2, ABHD11, ABI1, ABLIM1, ABR, ACACA, ACACB, ACADSB, ACAT1, ACBD3, ACIN1, ACOT8, ACOT9, ACSL3, ACTBL2, ACTL6A, ACTN1, ACTN4, ACTR1A, ACTR1B, ACTR2, ACTR3, ADAP2, ADAR, ADD1, ADD3, ADNP, ADRM1, AFDN, AFF4, AFG2A, AFG2B, AFG3L2, AGPAT1, AGPS, AHCTF1, AHNAK, AHSA1, AIF1L, AIFM1, AIMP2, AK2, AKAP1, AKAP11, AKAP12, AKAP17A, AKAP8, AKAP8L, ALB, ALDH18A1, ALDH1B1, ALDH3A2, ALG1, ALYREF, ANAPC1, ANAPC5, ANAPC7, ANK3, ANKHD1, ANKRD17, ANKS1A, ANXA2, AP1G1, AP2A1, AP2A2, AP2B1, AP2M1, AP2S1, AP3B1, AP3D1, AP3M1, AP3S1, API5, APOBEC3C, APRT, AQR, ARCN1, ARF4, ARF5, ARF6, ARFGAP1, ARHGAP21, ARHGEF2, ARHGEF7, ARID1A, ARID2, ARID3A, ARID3B, ARL1, ARL6IP4, ARL6IP5, ARPC1A, ARPC1B, ARPC2, ARPC3, ARPC4, ARPC5, ARPC5L, ASB3, ASCC3, ASNS, ATAD1, ATAD2, ATAD2B, ATAD3A, ATAD3B, ATL1, ATP1A1, ATP1B3, ATP2A2, ATP2B1, ATP5F1A, ATP5F1B, ATP5F1C, ATP5MF, ATP5MG, ATP5MK, ATP5PB, ATP5PD, ATP5PO, ATP6V1A, ATP6V1H, ATRX, ATXN10, ATXN2L, AURKB, BABAM2, BACH1, BAG2, BAG3, BAG5, BAIAP2L1, BANF1, BAP1, BASP1, BAZ1A, BAZ1B, BAZ2A, BCAS2, BCLAF1, BCOR, BEND3, BLM, BLVRA, BMS1, BOP1, BPTF, BRD1, BRD2, BRD4, BRIP1, BRIX1, BRMS1L, BRWD1, BRWD3, BTF3, BUB3, BUD31, BYSL, C17orf75, C1QBP, C1orf35, CACTIN, CACUL1, CACYBP, CAD, CALCOCO2, CALM3, CAND1, CANX, CAP1, CAPZA1, CAPZA2, CAPZB, CARMIL1, CASK, CBR1, CBX5, CCAR1, CCAR2, CCDC47, CCDC86, CCNB1, CCNL1, CCNL2, CCNT1, CCT2, CCT3, CCT4, CCT5, CCT6A, CCT7, CCT8, CD2AP, CD2BP2, CDC16, CDC20, CDC23, CDC27, CDC40, CDC42, CDC42BPA, CDC45, CDC5L, CDC73, CDCA2, CDCA3, CDCA8, CDIPT, CDK1, CDK12, CDK2, CDK2AP1, CDK5, CDK9, CDKAL1, CDKN2A, CDKN2AIP, CDS2, CDYL, CEBPZ, CENPE, CENPV, CEP170, CEP55, CEPT1, CETN2, CFAP20, CFL1, CFL2, CGN, CHAF1B, CHAMP1, CHCHD2, CHCHD3, CHD1, CHD4, CHD7, CHD8, CHERP, CHORDC1, CHTOP, CIAPIN1, CIC, CIRBP, CKAP2, CKAP4, CKAP5, CKB, CLCC1, CLINT1, CLK3, CLMN, CLNS1A, CLPTM1L, CLPX, CLTC, CMPK1, CNIH4, CNN2, CNN3, CNNM3, CNOT1, CNOT10, CNP, COIL, COMTD1, COPA, COPB1, COPB2, COPG1, COPG2, COPS2, COPS3, COQ5, CORO1A, CORO1B, CORO1C, CORO2A, CORO2B, COX15, COX7A2, COXFA4, CPD, CPSF1, CPSF2, CPSF3, CPSF4, CPSF6, CPSF7, CPVL, CRK, CRKL, CRNKL1, CSDE1, CSE1L, CSNK1A1, CSNK2A2, CSNK2B, CSRP2, CSTF3, CSTPP1, CTBP2, CTNNB1, CTNNBL1, CTNND1, CTPS1, CTR9, CTTN, CUL1, CUL2, CUL4A, CUL4B, CUL5, CUX1, CWC15, CWC22, CXADR, CYFIP1, CYFIP2, CYLD, DAD1, DAP3, DARS1, DARS2, DBN1, DBNL, DBT, DCAF13, DCAF7, DCP1A, DCTN2, DCTN4, DDB1, DDOST, DDX1, DDX10, DDX17, DDX18, DDX20, DDX21, DDX23, DDX24, DDX27, DDX31, DDX39A, DDX3X, DDX42, DDX46, DDX47, DDX5, DDX50, DDX52, DDX54, DDX55, DDX56, DDX6, DEK, DEPDC1B, DERL1, DHCR7, DHPS, DHRS7B, DHX15, DHX16, DHX29, DHX30, DHX34, DHX35, DHX37, DHX38, DHX40, DHX9, DIAPH1, DIAPH3, DIDO1, DIMT1, DIS3, DKC1, DLAT, DLD, DLG1, DLG5, DLGAP5, DMAP1, DNAAF10, DNAJA1, DNAJA2, DNAJA3, DNAJB1, DNAJB6, DNAJC10, DNAJC11, DNAJC17, DNM1L, DNM2, DNMBP, DNTTIP2, DOCK7, DOLK, DOLPP1, DPCD, DPM1, DPY30, DPYSL2, DPYSL5, DRG1, DSG2, DSP, DST, DSTN, DUT, DVL2, DVL3, DYNC1H1, DYNC1LI1, DYNC1LI2, E2F3, E2F6, EBNA1BP2, EBP, ECD, ECH1, ECI2, ECPAS, EDC3, EDC4, EEF1A1, EEF1B2, EEF1D, EEF1E1, EEF1G, EEF2, EFHD1, EFHD2, EFTUD2, EIF2AK2, EIF2B1, EIF2B3, EIF2S1, EIF2S3, EIF3A, EIF3B, EIF3D, EIF3E, EIF3F, EIF3G, EIF3I, EIF3L, EIF3M, EIF4A1, EIF4A3, EIF4B, EIF4E, EIF4E2, EIF4G1, EIF4G2, EIF4H, EIF5, EIF5A, EIF5B, EIF6, ELAC2, ELAVL1, ELOB, ELOC, ELOVL2, ELP4, ELP6, EMC1, EMD, EMG1, EMSY, ENAH, ENO1, ENTR1, EP400, EPB41, EPB41L2, EPB41L3, EPHA2, EPRS1, EPS15, EPS15L1, ERBIN, ERGIC3, ERH, ERLIN2, ESYT1, ESYT2, ETF1, ETFA, EXD2, EXOC2, EXOSC10, EXOSC2, EXOSC3, EXOSC4, EXOSC9, EYA3, EZR, FAF2, FAM111B, FAM91A1, FANCD2, FANCI, FAR1, FARSA, FARSB, FASN, FASTKD5, FBL, FBXO38, FCF1, FDXR, FIP1L1, FKBP4, FKBP8, FLG2, FLII, FLNA, FLNB, FLOT1, FLOT2, FOXK1, FRG1, FTSJ3, FUBP1, FUBP3, FUS, FXR1, FYTTD1, G3BP1, G3BP2, GAB1, GAK, GAPDH, GAPVD1, GAR1, GART, GAS2L3, GATAD2A, GATAD2B, GBF1, GCLM, GCN1, GEMIN5, GGCX, GIGYF2, GJA1, GJC1, GLMN, GLYR1, GMPS, GNAI1, GNAI3, GNAS, GNG12, GNL2, GNL3, GNPAT, GOLPH3, GPATCH1, GPATCH8, GPC4, GPI, GPKOW, GPRIN1, GRB2, GRSF1, GRWD1, GSE1, GSN, GTF2A1, GTF2A2, GTF2F1, GTF2F2, GTF2H1, GTF2I, GTF3C1, GTF3C3, GTF3C4, GTF3C5, GTPBP1, GTPBP4, GTSE1, GUF1, GYS1, H1-0, H1-10, H1-2, H1-3, H1-4, H2AC21, H4C14, HACD3, HACL2, HADHB, HASPIN, HAUS1, HAUS2, HAUS4, HAUS5, HAUS6, HAUS8, HAX1, HCCS, HCFC1, HDAC1, HDAC2, HDAC6, HDDC2, HDHD5, HDLBP, HEATR1, HEATR3, HEATR5A, HELLS, HERC5, HIGD1A, HIVEP1, HK1, HLCS, HMGN2, HMGN4, HNRNPA0, HNRNPA1, HNRNPA2B1, HNRNPA3, HNRNPAB, HNRNPC, HNRNPD, HNRNPDL, HNRNPF, HNRNPH1, HNRNPH2, HNRNPH3, HNRNPK, HNRNPL, HNRNPM, HNRNPR, HNRNPU, HNRNPUL1, HNRNPUL2, HP1BP3, HPRT1, HPS6, HRNR, HSD17B10, HSD17B12, HSD17B4, HSP90AA1, HSP90AB1, HSP90B1, HSPA1B, HSPA4, HSPA5, HSPA6, HSPA8, HSPA9, HSPD1, HSPE1, HSPH1, HUWE1, HYOU1, IARS1, IARS2, ICE2, IDH2, IDH3B, IDI1, IFIT5, IGF2BP1, IGF2BP3, IK, ILF2, ILF3, IMMT, IMP3, IMP4, INA, INCENP, INF2, ING4, INTS1, INTS10, INTS12, INTS2, INTS3, INTS4, INTS7, IPO11, IPO4, IPO5, IPO7, IPO8, IPO9, IQGAP1, IQGAP2, IQGAP3, IRAK1, IRF2BP1, IRS4, ISG20L2, ISY1, ITPA, ITPR3, ITSN1, JADE3, JCAD, JMJD1C, JUN, JUP, KANK2, KANSL3, KARS1, KAT7, KCTD3, KDM1A, KDM2A, KDM2B, KDM3A, KDM3B, KHDRBS1, KHSRP, KIDINS220, KIF11, KIF14, KIF18A, KIF18B, KIF20B, KIF22, KIF23, KIF2A, KIF4A, KIF5B, KIFBP, KIFC1, KLC1, KLHL15, KLHL8, KMT2A, KNL1, KNOP1, KPNA1, KPNA2, KPNA3, KPNA4, KPNA5, KPNB1, KRI1, KRR1, KRT1, KRT10, KRT14, KRT16, KRT18, KRT19, KRT2, KRT5, KRT79, KRT8, KRT9, KTI12, KTN1, L2HGDH, L3MBTL3, LARP1, LARP4, LARP4B, LARP6, LARS1, LAS1L, LBR, LCP1, LDHA, LDHB, LEMD2, LENG8, LEO1, LGALS8, LIG3, LIMA1, LIMCH1, LIN9, LLPH, LMF2, LMNA, LMNB1, LMNB2, LNPEP, LONP1, LPCAT1, LPCAT3, LPGAT1, LRPPRC, LRRC1, LRRC40, LRRC49, LRRC59, LRRFIP2, LRWD1, LSM12, LSM2, LSM4, LSM6, LSM8, LTN1, LUC7L2, LUC7L3, LUZP1, LYN, LYPLA2, MACF1, MACROH2A1, MACROH2A2, MAD1L1, MAK16, MAP1B, MAP1S, MAP2K1, MAP2K3, MAP2K4, MAP4, MAP4K4, MAP7D3, MAPKAP1, MAPRE1, MAPRE2, MARCKSL1, MASTL, MAT2A, MATR3, MAVS, MBD3, MBOAT7, MCCC1, MCCC2, MCM10, MCM2, MCM3, MCM4, MCM5, MCM6, MCM7, MCTS1, MDC1, MDN1, MED1, MED14, MED24, MED8, MELK, MEPCE, METAP1, MFAP1, MFN1, MFN2, MGA, MICOS13, MKI67, MLEC, MLF2, MLH1, MLLT11, MMS19, MORC2, MORC3, MOXD1, MPC1, MPHOSPH10, MPRIP, MPV17, MRE11, MRFAP1, MRPL16, MRPL23, MRPL28, MRPL4, MRPL41, MRPL44, MRPL47, MRPL49, MRPS10, MRPS14, MRPS17, MRPS18B, MRPS2, MRPS21, MRPS22, MRPS23, MRPS26, MRPS27, MRPS28, MRPS31, MRPS34, MRPS35, MRPS5, MRPS6, MRPS7, MRPS9, MRTFB, MRTO4, MSH2, MSH3, MSH6, MSRB3, MT-ATP6, MT-CO2, MT-ND1, MTA1, MTA2, MTA3, MTCH2, MTFR2, MTG1, MTHFD1, MTHFD1L, MTOR, MTPAP, MTREX, MTX1, MTX2, MYBBP1A, MYBL2, MYEF2, MYH10, MYH14, MYH9, MYL12A, MYL12B, MYL6, MYL6B, MYO18A, MYO1B, MYO1C, MYO1D, MYO5A, MYO5B, MYO5C, MYO6, NACA, NACC1, NAMPT, NAP1L1, NAP1L4, NASP, NAT10, NBN, NCAPD3, NCAPG, NCAPG2, NCAPH, NCBP1, NCKAP1, NCLN, NCOA6, NCOA7, NCOR1, NDUFA10, NDUFA13, NDUFA5, NDUFA9, NDUFS1, NDUFS2, NDUFS3, NDUFS8, NDUFV1, NELFA, NELFB, NEXN, NF1, NGDN, NHLRC2, NHP2, NIFK, NIP7, NIPBL, NIPSNAP2, NISCH, NKRF, NKTR, NLE1, NMD3, NME1, NME1-NME2, NMNAT1, NOC2L, NOC3L, NOC4L, NOL10, NOL11, NOL6, NOL7, NOL9, NOLC1, NONO, NOP10, NOP14, NOP16, NOP2, NOP56, NOP58, NOPCHAP1, NOTCH2, NPEPPS, NPM1, NPM3, NPTX2, NR2C1, NSA2, NSD2, NSMCE3, NSUN2, NT5DC2, NTPCR, NUBP2, NUCLEOLIN, NUDC, NUDT21, NUFIP2, NUMA1, NUMB, NUP107, NUP133, NUP153, NUP155, NUP160, NUP188, NUP205, NUP214, NUP43, NUP50, NUP62, NUP85, NUP88, NUP93, NUP98, NUSAP1, NXF1, NXN, OAT, OCIAD1, OGA, OGT, OIP5, OPA1, ORC2, ORC3, ORC4, ORC5, OSBPL8, OTUD4, OXA1L, OXSR1, PA2G4, PABPC1, PABPC4, PABPN1, PAF1, PAK1IP1, PAK4, PALD1, PALM2AKAP2, PAPOLA, PARD3, PARK7, PARP1, PARP2, PATJ, PATL1, PAXBP1, PAXIP1, PBRM1, PC, PCBP1, PCBP2, PCCA, PCCB, PCF11, PCID2, PCM1, PCMT1, PCNA, PCNP, PCNT, PDCD11, PDCD2L, PDCD5, PDCD6, PDCD6IP, PDCL, PDE12, PDHA1, PDHB, PDIA6, PDK1, PDK3, PDLIM1, PDLIM3, PDLIM5, PDS5A, PDS5B, PDXDC1, PDZD11, PDZD8, PEAK1, PEF1, PELO, PES1, PEX14, PEX3, PEX5, PFDN2, PFDN5, PFKP, PFN1, PFN2, PGAM1, PGAM5, PGD, PGLS, PHAX, PHB1, PHB2, PHF3, PHF6, PHF8, PHGDH, PHIP, PI4KA, PIGK, PIGS, PIGT, PIGU, PIH1D1, PIK3CA, PIK3R1, PIK3R2, PIK3R3, PIP4K2A, PIP4K2C, PIP5K1A, PKM, PKN2, PKP2, PKP4, PLEC, PLEKHA1, PLEKHA5, PLK1, PLPBP, PLRG1, PLS1, PLS3, PLXNB2, PM20D2, PMPCB, PNN, PNO1, POGZ, POLA1, POLA2, POLD1, POLDIP2, POLDIP3, POLH, POLR1A, POLR1C, POLR2A, POLR2B, POLR2C, POLR2E, POLR2G, POLR2H, POLR2I, POLR2L, POLRMT, POP1, PPA1, PPAN-P2RY11, PPHLN1, PPIA, PPIE, PPIH, PPIL1, PPM1F, PPM1G, PPP1CA, PPP1CB, PPP1R10, PPP1R12A, PPP1R15B, PPP1R9A, PPP1R9B, PPP2R1A, PPP2R2A, PPP2R5C, PPP2R5D, PPP4R3A, PPP6C, PPP6R3, PRDX1, PRDX2, PRDX3, PRDX6, PRIM1, PRIM2, PRKAG1, PRKAR2A, PRKAR2B, PRKCI, PRKDC, PRKRA, PRMT1, PRMT5, PRMT7, PRORP, PRP4K, PRPF19, PRPF3, PRPF31, PRPF38A, PRPF38B, PRPF4, PRPF40A, PRPF6, PRPF8, PRPSAP2, PRRC2A, PRRC2B, PSIP1, PSMA2, PSMA3, PSMB2, PSMB5, PSMC1, PSMC2, PSMC3, PSMC4, PSMC5, PSMC6, PSMD1, PSMD11, PSMD12, PSMD13, PSMD14, PSMD2, PSMD3, PSMD6, PSMD7, PSMD8, PSME3, PSPC1, PTBP1, PTCD3, PTDSS1, PTGES3, PTPN1, PTPN11, PTPN13, PTRH2, PUF60, PUM3, PUS1, PWP1, PWP2, PYCR2, RAB10, RAB13, RAB14, RAB18, RAB1B, RAB21, RAB3B, RAB3GAP2, RAB5A, RAB5C, RAB6A, RABL3, RACGAP1, RACK1, RAD21, RAD23B, RAD50, RAE1, RAI1, RAI14, RALY, RAN, RANBP1, RANBP2, RANBP3, RANGAP1, RAP2C, RAPGEF6, RARS1, RARS2, RB1, RBBP4, RBBP6, RBBP7, RBM10, RBM12B, RBM14, RBM15, RBM17, RBM25, RBM26, RBM27, RBM28, RBM3, RBM34, RBM39, RBM7, RBMX, RCC1, RCC2, RCL1, RCOR1, RDH10, RFC1, RFC2, RFC3, RFC4, RFC5, RFX1, RHOT1, RHOT2, RIF1, RIOK1, RNPS1, RO60, RPA1, RPA3, RPAP1, RPAP2, RPAP3, RPF1, RPF2, RPL10, RPL10A, RPL11, RPL12, RPL13, RPL13A, RPL14, RPL15, RPL17, RPL18, RPL18A, RPL19, RPL21, RPL22, RPL23, RPL23A, RPL24, RPL27, RPL27A, RPL28, RPL29, RPL3, RPL30, RPL31, RPL32, RPL34, RPL35, RPL35A, RPL36, RPL37A, RPL4, RPL5, RPL6, RPL7, RPL7A, RPL7L1, RPL8, RPL9, RPLP0, RPLP1, RPLP2, RPN1, RPN2, RPP30, RPRD1B, RPRD2, RPS10, RPS11, RPS12, RPS13, RPS14, RPS15, RPS15A, RPS16, RPS17, RPS18, RPS19, RPS2, RPS20, RPS23, RPS24, RPS25, RPS26, RPS27, RPS28, RPS29, RPS3, RPS3A, RPS4X, RPS5, RPS6, RPS6KA3, RPS7, RPS8, RPS9, RPSA, RRM2, RRP1, RRP12, RRP15, RRP1B, RRP8, RRP9, RRS1, RSF1, RSL1D1, RSL24D1, RSU1, RTCA, RTCB, RTN1, RTN4, RTRAF, RUSF1, RUVBL1, RUVBL2, SAFB, SAMHD1, SAMM50, SAP130, SAP18, SAP30BP, SART1, SART3, SASS6, SBSN, SCAF4, SCAF8, SCFD1, SCIN, SCML1, SCML2, SCRIB, SDF2L1, SEC13, SEC22B, SEC23A, SEC24B, SEC61A1, SEC61A2, SEC61B, SEC63, SELENOI, SENP3, SENP6, SERBP1, SERPINH1, SET, SETD1A, SF1, SF3A1, SF3A2, SF3A3, SF3B1, SF3B2, SF3B3, SF3B4, SF3B5, SF3B6, SFPQ, SFXN1, SFXN2, SGF29, SH3BGRL2, SH3BGRL3, SHCBP1, SHKBP1, SHMT2, SIN3A, SIN3B, SINHCAF, SIRT1, SIRT2, SKIC8, SKP1, SKP2, SLC16A1, SLC1A5, SLC25A1, SLC25A10, SLC25A11, SLC25A12, SLC25A13, SLC25A3, SLC25A4, SLC25A5, SLC25A6, SLC2A1, SLC33A1, SLC35E1, SLC39A7, SLC3A2, SLC4A7, SLK, SLU7, SLX4, SMARCA4, SMARCA5, SMARCAD1, SMARCB1, SMARCC1, SMARCC2, SMARCE1, SMC1A, SMC2, SMC3, SMC4, SMCHD1, SMN2, SMPD4, SNAP23, SNAP29, SND1, SNRNP200, SNRNP40, SNRNP70, SNRPA, SNRPA1, SNRPB2, SNRPD1, SNRPD2, SNRPD3, SNRPE, SNRPF, SNRPG, SNTB2, SNU13, SNW1, SNX1, SNX2, SNX4, SOCS6, SON, SPAG7, SPAG9, SPART, SPC24, SPCS3, SPDL1, SPEN, SPIN1, SPNS1, SPTAN1, SPTBN1, SPTBN2, SQSTM1, SRBD1, SREK1, SREK1IP1, SRP14, SRP68, SRP72, SRP9, SRPK1, SRPK2, SRPRA, SRPRB, SRRM1, SRRM2, SRSF1, SRSF10, SRSF11, SRSF12, SRSF2, SRSF3, SRSF6, SRSF7, SRSF8, SRSF9, SSR1, SSR3, SSR4, SSRP1, STAG2, STAT1, STAT5B, STAU1, STAU2, STEEP1, STIP1, STK24, STMN1, STOML2, STRAP, STRBP, STT3A, STT3B, STXBP4, SUGP1, SUGP2, SUGT1, SUPT16H, SUPT3H, SUPT4H1, SUPT5H, SUPT6H, SUPT7L, SURF4, SUV39H1, SUV39H2, SUZ12, SVIL, SYNCRIP, TAB2, TACC1, TADA2B, TADA3, TAF4, TAF5, TAF5L, TAF6, TAF7, TAF8, TAF9B, TAGLN2, TARBP1, TARDBP, TARS1, TASOR, TASOR2, TBC1D15, TBC1D4, TBC1D5, TBL3, TBPL1, TCAF1, TCERG1, TCF20, TCOF1, TCP1, TECR, TELO2, TENT4B, TEX10, TFAP4, TFIP11, TFRC, THOC2, THOC5, THRAP3, TIMM13, TIMM50, TIPRL, TJP1, TJP2, TKT, TLE3, TLN1, TM9SF3, TMA16, TMCO1, TMED10, TMEM209, TMEM33, TMOD1, TMOD2, TMOD3, TMPO, TMTC3, TNPO1, TNPO3, TOE1, TOMM22, TOMM40, TOP1, TOP2A, TOP2B, TOP3A, TOR1AIP1, TOR1AIP2, TOX4, TP53, TP53BP2, TPGS1, TPI1, TPM2, TPM3, TPM4, TPR, TPX2, TRA2A, TRA2B, TRAP1, TRAPPC6B, TRIM23, TRIM26, TRIM28, TRIM33, TRIM41, TRIP12, TRIP13, TRIR, TRMT10C, TRMT1L, TRMT2A, TRMT5, TRNT1, TSPYL1, TSPYL2, TTF1, TTI1, TTK, TUBB, TUBB2A, TUBB2B, TUBB3, TUBB4B, TUBB6, TUBG1, TUBGCP2, TUFM, TWF1, TWF2, TXN, TXNL1, U2AF1, U2AF2, U2SURP, UBA1, UBAC2, UBAP2L, UBE2I, UBE2N, UBE2O, UBR4, UBTF, UBXN1, UFL1, UHRF1, UNC45A, UQCRC2, UQCRFS1, URB1, URB2, USP10, USP11, USP14, USP15, USP36, USP39, USP5, USP6NL, USP7, USP9X, UTP11, UTP14A, UTP15, UTP18, UTP20, UTP23, UTP3, UTP4, UTP6, UTRN, UXT, VANGL1, VANGL2, VAPA, VAPB, VARS1, VCL, VCPIP1, VDAC1, VDAC2, VDAC3, VIM, VIRMA, VMP1, VPS13C, VPS52, VPS53, VRK1, WAPL, WARS1, WASF2, WBP11, WDR1, WDR11, WDR12, WDR20, WDR3, WDR33, WDR36, WDR43, WDR46, WDR48, WDR55, WDR6, WDR70, WDR74, WDR75, WDR76, WDR82, WDTC1, WEE1, WIPI2, WRNIP1, WWOX, XAB2, XPC, XPO1, XPO5, XPO7, XPOT, XRCC5, XRCC6, XRN1, XRN2, YARS1, YARS2, YBX1, YEATS2, YES1, YKT6, YLPM1, YME1L1, YTHDC1, YTHDC2, YTHDF2, YWHAB, YWHAE, YWHAZ, ZBTB21, ZBTB33, ZBTB9, ZC3H11A, ZC3H14, ZC3H15, ZC3H18, ZC3H4, ZC3HAV1, ZCCHC10, ZCCHC8, ZCRB1, ZDBF2, ZFR, ZFYVE16, ZMYM2, ZMYM4, ZMYND8, ZNF217, ZNF280C, ZNF281, ZNF318, ZNF326, ZNF592, ZNF622, ZNF638, ZNF687, ZNF746, ZNF770, ZNF800, ZRANB2, ZSCAN18, ZW10, ZYX, ZZZ3
